Paper: PMC10529193
Gene lists read by software from the paper's tables and supplementary files (Rummagene). Names were converted to human gene symbols, whatever the organism studied; row order is not kept.

Column: IBRA-9-157.nxml--Proteins
Caption: software was used to perform molecular docking between gastrodin and 17 proteins such as SCN**2**  Molecular docking information of key targetsSCN2BSORT1MAP1BRAP2AMAP2K4RAB6ATYRCDAADORA2ASLC5A2ADORA1AKR1B3SLC5A1FUCA1MGAMFOLH1ADA
Genes (16): ADA, ADORA1, ADORA2A, CDA, FOLH1, FUCA1, MAP1B, MAP2K4, MGAM, RAB6A, RAP2A, SCN2B, SLC5A1, SLC5A2, SORT1, TYR
